Paper: PMC10995924
Gene lists read by software from the paper's tables and supplementary files (Rummagene). Names were converted to human gene symbols, whatever the organism studied; row order is not kept.

Column: Data_Sheet_1.DOCX-6-Gene
Genes (5): HLA-B HLA-DQB1 HLA-DRA HLA-DRB5 HLA-DRB1
